Paper: PMC11891327
Source: Rummagene, which extracts columns of genes from supplementary tables. Genes are given as human symbols even where the study used another organism, and not in the table's order.

Column: 41392_2025_2163_MOESM2_ESM.pdf-0-Gene
Genes (40): EHMT1 CREBBP KDM4B ASH1L MAP3K8 KDM6B USP16 CDK17 GSK3B PRDM2 KDM6A ATR TLK1 NSD3 RNF168 USP22 MYSM1 KDM5A EP300 STK4 OGA NCOA3 BAZ1B KDM1A KDM3B JAK2 PRKDC GTF3C4 HUWE1 LIMK2 KDM4A UBR2 NAT10 KDM5B SIRT1 KDM2A NSD1 KDM2B USP3 SETD2

Column: 41392_2025_2163_MOESM2_ESM.pdf-1-HDAC5
Genes (41): CDK17 CDYL EP300 NEK9 KDM5B PRDM2 EHMT2 STK4 KDM4A HUWE1 CLOCK HDAC6 RAG1 DOT1L GSK3B CDK5 SETDB1 PRMT2 RPS6KA5 SIRT1 SETD1B KDM2A SIRT6 TLK1 HDAC2 HDAC1 PAK2 ASH1L KDM1B NCOA3 DTX3L SIRT2 KDM5C KDM6B HDAC11 EZH1 KDM4B PHF8 HDAC5 HDAC9 KDM5A

Column: 41392_2025_2163_MOESM2_ESM.pdf-2-STK10
Genes (10): KDM4B KDM4A KDM5B KDM6B KAT2B NCOA3 CDK17 SIRT2 KDM5A RNF40
